Paper: PMC11466406
Gene lists read by software from the paper's tables and supplementary files (Rummagene). Names were converted to human gene symbols, whatever the organism studied; row order is not kept.

Column: pcbi.1012480.s010.xlsx-S8_Table-gene
Genes (1999): PRKCA MGST2 SMYD3 GCH1 DEF6 ATP6V0E2 S100A10 CD9 ZNF821 B3GNT2 LEPROTL1 PILRA STIP1 KLF10 NARS2 TCF7L2 CST3 RAB31 MOB3A CD40LG NR4A1 CHST12 BCKDK ILK H1-2 RASGRP3 PTPRE HMBOX1 DENND10 NEK8 APEX1 SNRNP25 PPP1CA CD27 IGFBP7 GNA15 RELT THEMIS2 CREB5 CD302 ACBD3 FCRL1 AMD1 IRF8 PLEC SP110 ATP23 NCK2 GCA DHTKD1 ZNF439 LASP1 ITGAX GNG7 PLCG2 TGFBR3 RAB32 SURF4 GZMK ZYX IDI1 MT2A PAX5 WARS1 SCRN2 KRIT1 ENO2 EEIG1 RIC3 CAMK4 PTPN12 TMEM43 ALAD HSH2D HELZ ZNF331 YARS2 CKLF RNF167 SSPN ZNF224 SAMHD1 LEF1 FCRL3 CDR2 IFT57 ARF4 GAPT BTN3A2 PFN1 BIRC3 MAP3K2 BCL2A1 LPP MSRB2 HACD4 ANKRD28 ANXA1 CYBB CFAP119 GSN COMMD7 IRAK3 ATPAF2 ADAM17 H2AC6 GZMM GALM FHL2 ARID3A AGTRAP ATP6V0D1 IL1B DDA1 GNLY ZNF467 POLR2G SNX22 CD28 DYM VPREB3 HBD ZNF121 TET2 ITPK1 FAXDC2 STOM NAPRT PAK1IP1 CXXC5 HERPUD1 PATL2 PMAIP1 ZNF703 UBALD1 GTF3C1 CASP6 ABI2 GIPC1 EPN1 HNRNPAB RUVBL1 ARHGAP17 PARP8 MOB3C TATDN1 REL BEX2 STK17A PNP COX16 BATF3 IL13RA1 CYB561A3 NDUFB1 CFDP1 CD1C CYTL1 AHNAK RAB8B RAC1 ITPRID2 CAMK1D TUBB CCDC167 AP2A1 LYPLAL1 CBFB ADGRG1 RPS6 CYB561D2 RGS1 CD93 SNX27 SMIM1 SLC39A3 PLA2G7 HEBP1 FCGRT ASF1A RNF141 ARHGAP24 UQCRH PLA2G12A HLA-DQA2 HLA-DQB1 PPP1R18 PPP3CA RUSC1 ATF5 ARMCX1 FERMT3 CYRIB FOXP1 TBX21 CD79B N4BP2 PIK3IP1 TPM1 CLN8 SATB1 EBPL SERINC5 CMTM5 ARL4C MS4A1 ERAP1 UBE2S NIFK CYSLTR1 CHP1 FYN IFNGR2 SMIM14 BLK RAC2 PTBP3 DCAF10 CKAP4 TYMP ARID1A ARAF NIBAN3 FGR H2AJ HLA-DRB1 PTPN1 DAPK3 RNF149 IQGAP2 AZI2 CXCR3 HMGA1 RAB27B SLC31A2 CDKN2D TMEM204 SDCBP MYC TPP1 CALR MYBL1 RTN3 RAB3GAP1 ACTR3B IMPA2 ALDH3B1 CEBPD CIAO2A FTH1 GPR171 C5AR1 GCC2 WBP4 CKAP2 TMEM106C SLC39A8 LAT2 PPP2R1A CIMAP1B ITPR1 BRI3 ZDHHC21 ITGB1 ANXA5 GATD3 FEN1 SLC1A5 SPTSSA ZFAND5 DGKA MPIG6B ADGRE2 ZNF586 POLR2E SEC11C GAPDH CDKN1C DERL3 CREG1 XPO1 C3AR1 SEC62 GP9 SULF2 PIP4P1 IER3 CD164 TRAK1 HDAC9 DDX60 OAZ1 AKIRIN2 GBP5 ARHGAP18 FCN1 METTL21A FAM117A TSPAN32 UVRAG VCAN ZAP70 NREP TAPBPL SUPT16H MAX IRF7 ROGDI SASH3 DHRS11 MSRB1 PRF1 ZNF37A CSF2RA RPS27L NCOA4 SLC44A1 TSPO SYNGR1 DTD1 MYD88 ALDH2 JUND NT5E SFT2D2 COTL1 MARCHF9 PRKD3 TCEA2 CLASRP EMC3 TMED8 CLDN5 MRPL22 SYPL1 SLC44A2 ATAD2 FOSL2 COBLL1 TESC SIK1 TBC1D9B ZNF274 SUMF2 SHMT2 AQP3 POLR3D IMPDH1 HEXB PDCD10 S100A4 GNAS GRINA CAT MXD1 DTNBP1 PSME3IP1 RAB3D CPVL HDAC5 CD22 C11orf24 SMC2 CD5 LTBR SEPTIN11 TPD52 GNPTAB CFAP36 CCR7 YWHAQ CALHM2 METTL8 C12orf42 FOS GPX1 RETN MFSD1 AKNA PLEKHO1 GGA2 LY6G5C TESPA1 CD151 LPAR5 PLSCR1 KYNU RHOC GRAMD1A TCOF1 ARMCX3 ZBED11 RTN4IP1 BASP1 CYB5B MS4A6A NRGN RILPL2 KLC4 CD300A TCEAL4 UBB MANF PTPRCAP LAIR1 EFHD2 DNAJB1 PIM2 RNGTT ANKAR CD300LF STX10 ETFDH FGD2 TFDP2 NASP SPI1 AP1S2 CCDC112 SMIM5 WDR26 HDLBP FGL2 PICALM RHOA NCF4 SDF4 CD3E EPHX2 BID POLDIP3 GFI1B CISD3 PLEKHF2 SCARB2 GNAI2 PHKB LARGE2 MVD ENTPD1 RAB4B TAPT1 NCKAP1L CHMP7 GATA2 S100A9 ATP6V1A NUP88 GOLM2 RCSD1 BNIP3L TFEB CD8B APOL6 SLAMF7 TIGIT BRI3BP MAP1A FDPS ADAP1 UBE2D1 EAF2 MPC2 LIPE SRSF1 MARCKS FKBP5 NT5M H2BC11 TXN BEND5 PPM1N OFD1 HPGDS ATP1B3 GPS1 MIF4GD GET1 RBM38 GLIPR2 CTDSP1 DDAH2 RAB30 QKI HLA-DQA1 SYNE2 POLR2L NRBP1 ACTN4 MAPRE2 GSTO1 ZNF75A MAFG THADA SIPA1 COA6 BZW1 ARPC4 JKAMP FCGR3A IPO9 MDFIC CXCR4 HLA-DPA1 CPSF4 ENDOD1 SLC25A38 DBI DNM2 CNTNAP2 LILRA2 FXYD7 OSER1 BTBD2 GLE1 OTUD1 YWHAH PCGF5 SOX4 NEIL1 TMEM181 CCL4 FCHSD2 ICOSLG ARHGAP27 MED13L CHD1L HLA-DMB STXBP2 TMEM38B HACD1 SPIN1 CACNA2D3 ZSCAN18 CAVIN2 CD99 MILR1 SPN IFNG DCK CASP3 SEL1L3 RCAN3 CCL3 ALDH18A1 ROBO3 VMP1 WDFY4 SERPINB1 KMO RGL4 MYO1F TGFB1 ITGB7 NUCB2 TOR1A LTA4H CTSH GRK3 CCDC106 MEF2C CARS2 TRMT1 INKA1 KLF4 ITGB2 IQSEC1 RGS2 CD247 TMEM109 PF4 MNDA CD3D SLC25A29 YBX3 CD40 ACTN1 NUTF2 ZCCHC17 NHERF1 NAA38 CLEC12A OSCAR F13A1 KIAA0040 ARHGAP25 STK24 LY86 TPGS2 MAP3K11 TNFAIP3 MAPKAPK3 SWI5 PXN SREBF2 ID3 GLUL ARHGAP6 SYNCRIP RORA C14orf119 RUBCNL PRMT2 BAALC RASAL3 MPEG1 MIEN1 MCL1 TMT1A ASCL2 LRP1 ADARB1 CCNB1IP1 TRABD2A TSPAN2 STX8 EMC2 SH3BP2 SHTN1 GIMAP5 RASSF1 GRN HOPX CDH23 YY1 SH2B2 CCDC88A RGS3 ESAM MATK PRADC1 CTBS RFK SGSM3 CSTB TRAT1 PSAP TMEM216 POLE4 ZDHHC1 ATP6V1B2 TENT5C PROK2 IRF1 CDC25B CD160 QPCT NBPF10 TYROBP TC2N SMPD3 YWHAG KLRD1 CARD11 BTN3A1 APOBEC3A CD36 LHPP MTMR14 SH3YL1 SLC7A7 TOP2B LIMS1 PTPN7 S1PR5 TREML1 SHLD1 HIF1A ABHD5 PLK3 MSRA ISG20 FTL PRDX3 CNPY3 XBP1 MBD2 TRPC4AP IFI30 RPS25 BACE2 VAMP3 METTL9 DOK2 DUSP2 SLC11A1 PHF19 P2RY13 WDR45 CKS2 RRM1 CORO1C RNF11 LMBRD1 ERGIC1 SH3BP5 GYG1 FCGR2A CLEC10A PTPN6 PTGDS NAGA FHIT KLHL5 SPTBN1 FGFR1OP2 BSG LGALS1 DUSP22 SMC4 CYRIA TLR2 PLAAT3 ITGAM BIN2 SYNE1 STRBP C1orf174 TSC22D1 MOB3B CTTN ZFTRAF1 NFKBIZ CSNK1D MAGED2 DPYSL2 SIGIRR UBE2Q1 PAWR CCT8 IRAG2 AIM2 TNFAIP2 CEBPB DERL1 FNTB PCLAF HPGD SLC71A2 FKBP11 AOAH GZMH VPS26A CASP1 RRAS2 OXNAD1 ATP11A CAMK2D PGD LILRB1 ZRANB1 CORO1B P2RX1 CRIP2 CD58 RNF24 NFKBID PARVG GPR183 TXK UBASH3A CERS2 CD2BP2 CHPT1 HES4 DPH5 NCOR2 SUSD3 RHEX TBC1D4 EGFL7 MX1 HRH2 F2R NFE2 PLBD1 STMN3 PPP1R9B ANXA6 PEF1 RAB29 SERPINA1 TKT CA2 SIRT2 MSRB3 PTMS LAG3 MCMBP MEIS1 CD19 ZBTB16 PRR5 NDUFAF3 CEBPA ISYNA1 PNMA1 RFT1 APLP2 PGRMC1 RNASEH2A CTR9 C6orf47 BLVRA MARCO ETFA IFITM3 DBN1 MAPKAPK2 FUOM STAT2 ZNF444 TAGLN2 ABI3 SETX MAL TERF1 PAK1 STMN1 RMDN3 ODC1 TM2D2 MTHFD2 SLC2A11 SLC43A2 RSU1 ACAP2 ZBP1 LAMP1 SGK1 CAPN2 BOLA3 TMEM156 RNASE6 TUBB4B ANKHD1 IL7R CITED4 HCST AK5 FAM177B OSTF1 NSL1 G6PD NINJ1 MACROH2A1 HAVCR2 BLVRB TRMT11 IL3RA MRPS25 SLC35A3 LAMTOR4 RBM47 STING1 IGSF6 GLIPR1 HTATIP2 ITGAE PARP1 COL19A1 SNAP23 TRIM58 HSPA1A DNASE1L3 GEMIN2 CLTB ELOB SLC25A42 EHBP1L1 LYST HAUS1 USP47 PIKFYVE TP53RK ETS2 ANPEP KCNN4 MCTP1 B4GALT1 ARHGAP9 GPR65 DUS2 ITM2A EEF1B2 JAK2 EIF4E2 CTSA DCAF16 ADA2 RETREG1 RNF126 CD320 ACER3 MSN DUSP6 P2RX5 FHL1 GASK1B CLASP2 DOCK5 PLEK SEPTIN4 SYNGR2 LYL1 CBY1 CD86 UTRN ACTR2 TRIP12 PLIN3 S100A8 STAG1 CD72 GNG11 ITM2C NCOA3 SCO2 FHIP1B GPAA1 SERPINF1 DAPP1 CATSPER1 ABCC3 LLGL2 PARVB LTB CARD16 LGALSL NCR3 NOPCHAP1 ZBTB44 LEPROT ARMH1 GRAP TRPS1 SAT2 TENT5A ODF2L PBXIP1 MRPL16 EBLN2 NSG1 CLCN7 ACOT9 AMPD2 VSIR CHCHD4 MED8 ASGR1 RAP1B PSMC6 SCIMP STAU1 UGCG BST2 ST6GALNAC6 USF2 GHDC ZNF276 RYBP LTBP1 KLHDC2 OSBPL5 SIT1 SLC25A24 TSPAN13 ZNF124 SNX9 CLEC7A STK10 RREB1 ZNF106 S100Z RMC1 SH2D2A PRKCD CSF1R IDH3A APBA2 AP3B1 IFT43 COPRS ADAM19 ATP5MJ DNAJB11 UBE2E3 RBM22 FHL3 NIPSNAP3A FCER2 REEP3 NAPA FCER1A STAT4 POU2F2 HLA-DQB2 NFATC1 ST14 RNF125 VRK3 SNCA BCL7A ID2 PKHD1L1 PPP2R5C PHF7 UXS1 C9orf72 CTNNBIP1 CD300C INPP5K VAV3 RNF187 MARCHF1 CD79A IFITM2 SYVN1 SPG21 IQGAP1 UNC93B1 TNFRSF1B NDUFV1 CFD S100A6 ITGA2B BACH1 PTRH1 RAB10 MGLL LSM10 ZNF133 ACAA2 SH3BP1 MED25 CCDC90B CD4 SIDT2 PACSIN2 NOC4L ADAM8 GPM6B BCL11A NIBAN1 SDF2L1 DYNLL2 FLT3LG EBF1 KLRC1 PTGS1 RUFY1 FCRL5 PHF14 NELL2 CLIC1 NKIRAS2 TTLL7 HYAL3 USP4 PARP15 CLEC4A FAM43A TAP1 MCEE RCBTB2 MRM3 RAB27A KPNA1 PGLS VPS26B RGS18 PRAM1 FRAT2 PPM1F TRIM38 RNF41 TBC1D9 RNF135 PEA15 KLRG1 MS4A4A SMARCB1 FUCA2 SND1 RIN3 DYNC2I1 CANX MSI2 RBP7 HLA-G RB1 H2AC11 METTL25B MPST HSBP1 SLC38A2 LILRA3 CYBA MARCKSL1 PRKAR2B SNX10 CSNK1G3 TMEM167A SLC50A1 CTSZ PYHIN1 LITAF FBP1 HLA-DOA SCPEP1 MIB2 DRAM2 NCF2 TBPL1 SNRNP200 CD14 SH2D1B ARHGAP26 TASL TANGO2 RRAS CCDC28B HSPA5 SOCS2 CREM PTPRA CDC42SE1 WASHC4 CTSS SVIP SLC2A1 ATP2C1 APOBEC3C CST7 NICOL1 FNIP2 ZKSCAN1 STAG3 LYZ AASDHPPT OAS1 CXCL16 ATOX1 GATA3 SAV1 LPCAT2 FASLG TOX LGALS2 CD33 ACP5 DOCK11 FBLN5 YPEL1 NUAK2 BAK1 DENND2D CWF19L2 PRKAG1 CLTA SAMD4B MIDN GPBAR1 PPM1L GNL1 HAPLN3 VPS16 BKGD NDFIP1 LAMTOR1 DDB1 MTHFD2L SESTD1 CD300E OAZ2 SPATA13 LMNB1 RASSF3 STXBP3 NBAS ADA APOBEC3G TRADD DSTN ATOSA IL2RB CCR2 ACTR1A OPN3 TES TPMT CBFA2T3 RUNX3 FUZ LRRC23 APP TMEM176B SLC40A1 UBE2V2 UCHL5 CXCR5 CDCA7L VPS25 EIF1AY KLHL6 ADCY7 LACTB2 JRKL AIF1 RPN1 USB1 RP9 STX11 NRROS PPM1K APAF1 CD74 CD47 RNF130 BTK LMAN2 SMCO4 BICD2 ZNF385D TRAPPC10 PIN1 ALOX5AP NPC2 DICER1 TCL1A MAST4 ARMC6 NIPA2 TMEM260 ZNF672 IL4R TADA3 EBNA1BP2 HLA-DRB5 SAMD3 MYOM2 TMEM127 IL18RAP MGAT4A CCDC191 PRCP PHACTR1 NUMB MEF2A LY6E DRC8 PIGT DLD ARRB1 TSPAN3 SLC16A3 PDIA4 SCP2 ZCRB1 SPINT2 CCND3 EBP GTF3C6 NLRC5 NDUFA8 TSEN54 ZNF318 FGFBP2 OSBPL10 ASAP1 MEST SYK ATG2A MCEMP1 GCHFR PDE4B ACAT2 CLEC1B SIPA1L1 ATP6V0B FCRLA RAB34 VCPKMT PITPNC1 RHOH RHOB TIMP2 CLEC4E SPHK1 ARHGEF40 ATP6V1C1 ADRB2 FAM91A1 KGD4 GUCY1B1 DHX32 RAB9A WBP2 CHD9 TMEM176A MARCHF5 CCL5 SPINK2 CTSB CRELD2 RAD51C FKBP1A KEAP1 PRSS57 HCK UBE2E2 TCF4 LCN10 RASSF4 PRKCH BLCAP NOSIP TINF2 BCAS4 AHCY CD6 EP400 MBD4 COMMD5 ZCCHC7 RHOG CRTAP TALDO1 SKAP2 MRPS6 LPCAT1 SERPINB6 ACRBP SLC10A3 CARHSP1 SNX29 TMA16 YWHAE PLD4 APPL1 ID1 DEF8 PHTF1 SNX3 TPPP3 E2F5 CFLAR C12orf75 PPP1R14B AP2S1 MDK CTSW POU2AF1 IRS2 SLC20A1 HENMT1 MAP3K8 CTSC TMEM140 SPARC NT5C PES1 MYL6B PPBP CPNE5 TNFRSF13B ADISSP JAML GNG2 CHST2 RGCC C1orf21 RASSF2 SLA TNPO1 NUP58 PTPN18 TSPAN33 PSTPIP2 NPRL2 SLC35A5 GOLGA7 PLAC8 SYTL3 GALNT1 NAP1L1 PCNA MCM7 SEC14L1 TPST2 HMOX2 CERS4 RABEP2 STRADB CYP27A1 LY96 LYN AFF4 YPEL2 PLAAT4 TLR10 IFI35 RNASET2 RNASEH2B RPS6KA1 PPM1A CD1D TNFRSF25 NOTCH2 TMEM208 GPR160 MGST1 SCGB3A1 C19orf38 MGME1 RDH5 SKAP1 GZMA TNFSF10 SPON2 VSTM1 PID1 TGFBI MRPL10 TBC1D22A SOD2 CDK6 XCL2 CAPN1 AGPAT2 PDIA3 SPRY1 TSPAN4 CTBP2 STX7 AKAP19 MYL9 DCPS LGALS3 OPTN ERI3 USP39 TSPYL4 UNC119 IL6R PLEKHA2 PLXNC1 PLEKHA1 H2AC21 CD81 HLA-DRA RABEP1 MEGF9 LILRB2 CDK2AP2 PSTPIP1 CCNG2 PIP4K2A KDM4B TMEM91 NUP214 DOP1B CD37 GSAP SNN CHCHD10 FCER1G MACROD2 CXCL8 SRPRB RHOF CCDC32 RNH1 MS4A7 SCN1B GZMB PCDH9 MZB1 H2BC21 SP100 MCRIP2 RXRA SH2D1A ANAPC2 SMC6 PLXNB2 HHEX DMXL2 CALHM6 UBXN11 LAMTOR2 FAM110A ARFGAP3 LUZP1 RHBDF2 MYB DUSP23 ANXA2 NPL DHRS3 NAAA ETV6 CNIH4 MTSS1 NFKBIA CPPED1 HACD3 IFNGR1 MMD CD200 GFOD1 TATDN3 CLMB KIF2A PRMT9 ERN1 DDX3X CHN2 PEX2 PYCARD HDAC2 TEX30 VNN2 CDA HLA-DPB1 GRK2 AKR1C3 GUCD1 ATL2 HIP1R INPP4B MRNIP RNF144B SERTAD3 KIAA0930 LGALS9 SLC25A45 ARF3 PLCB2 JCHAIN PITPNB TIMP1 ARHGEF3 CAPG ZEB2 TCEAL9 ARID5A GSTP1 UBE2R2 CLU PPT1 MTMR11 GET3 ISG15 FAM120A XCL1 TRAF5 RALGPS2 RAP2B CD68 PLEKHF1 EPB41L3 GATA1 DOK3 CD244 JAK1 EFHC1 ORAI2 KCNE3 JOSD2 AK3 VCL C20orf96 FKBP4 PCMTD1 EZR PNOC CD83 MCCC2 SEMA4A IL2RG MTFR1L THOC6 GNS RAB37 TMEM154 RPS27 HLA-DOB LAIR2 LMNA TUBA1B TMEM223 PAXX VAMP5 PDLIM1 IRF2BP2 ATF6 STARD3NL SIGLEC10 TNFSF4 PLPP5 PKIG SH2B3 KCNK6 LACTB C1orf162 ATG3 KIAA1586 TOR3A CSNK1E ST6GALNAC4 NABP1 ZMAT5 GADD45A BST1 CDKN1A FKBP15 SRGN CSTA SIGLEC7 TFPI SINHCAF PTPN4 CAMK1 HEXA TECPR2 GAA TMED9 TRIM4 OGFOD1 SLC2A6 HMGB2 SOCS3 LRRK2 HVCN1 SETBP1 TMEM40 LIPA BZW2 S100A11 STAC3 LRRFIP2 MIS18BP1 SRD5A3 SWAP70 MAPK14 ILKAP SRRT AFF3 MRPL39 ARID5B AP1S1 PHB2 MLST8 TMEM107 NAMPT BRD3 SLBP AGPS EIF4EBP1 CAPNS1 WDR11 TMX4 LILRB4 SNX18 CCNG1 PDXK SLC36A4 IDH2 ZNF22 TFRC BLOC1S1 CALM2 CD7 PRMT2IP CLEC11A SELENOM PRDM2 IL32 SCGB1C1 RPL31 TMIGD2 CHD4 HSD17B12 HMOX1 BCL2 IL17RA SUN2 SCLT1 CENPM AP2B1 PRUNE1 RALB MFN2 MTURN TGIF1 LYAR TNFRSF17 EGR1 CPSF1 TCIRG1 KLRF1 ZNF185 SNX2 PIK3AP1 MCM3 PRELID1 AGPAT5 SPIB FCMR LST1 ZNF708 MAD2L2 ADK ADAM10 BTLA RAB11FIP1 FAABTP ZNF296 H2BC12 MLH3 R3HDM4 CMC1 FPR1 S100B LAMP2 RUNX2 CD63 MARCHF2 ANXA7 TLN1 GABARAPL1 CTNNB1 BLOC1S2 CD82 UBE2F VIM CTNNA1 SETDB2 GMPS CD8A CERT1 BRD8 LDHB SMOX TNFRSF1A TNFRSF4 SYMPK BACH2 SULT1A1 CLTC MFAP1 ANXA4 ATP2A3 PTCRA PDLIM5 BANK1 TYMS PRKCB SPAG16 SCAI TRAPPC4 MARCHF8 ERGIC3 CD53 RHBDD2 MYBL2 VMA21 CD2 UBAC2 MACF1 PPP1R14A NUDT16 COMT MPP1 BLNK GALK1 HDDC2 FCRL6 KLRB1 LILRA1 GPSM1 S100A12 PADI4 CCNC RNF13 ITSN2 YEATS4 BCAP29 ATP6V0A1 LDLRAP1 TPM4 MAP2K2 ZNF92 CEPT1 ADAP2 DIP2A ADAM28 INSIG1 ARAP1 POLM CIITA SIDT1 CX3CR1 PRSS23 TXNDC17 NAGK TNFRSF13C GAR1 DGKZ CNP EVI5 KMT2C EMP1 PTTG1 NOA1 YARS1 DNAJC16 DNAJC10 RERE COMMD4 BTN2A2 KIF22 TMEM205 POLK GAS2L1 BEX3 ZNF581 GMPR NFKB2 HNMT ACYP2 MAP3K1 PLXDC2 DAAM1 WRNIP1 FOXO3 RAB8A VPS72 P2RY10 FAR1 RENBP FBXL5 DYNC2I2 MBOAT7 TOMM34 IGLL5 UBE2J1 VIRMA MCM5 SRPK2 LMO2 KCNG1 CLIC3 FCGR2B GPCPD1 RNF5 SAT1 DNAJC9 CD38 CNR2 NT5C3A STAP1 TSEN15 DMXL1 ALDH1A1 LILRA4 SP140 GNAQ COMTD1 RNF166 CMIP FCRL2 TECR TBXAS1 MYO9B TREM1 TRPV2 GM2A P4HB DDIT4 CRHBP KAT2A GCLM ADD1 UTP6 CD180 ZNF385A TSHZ2 IFI27L2 SPPL2B TMEM123 MTHFD1 IFITM1 DAB2 WDR41 SPPL2A PTGER2 ACTL6A TMED5 HLA-DMA ITK TRPT1 PLAUR SLC25A1 TRAF4 GAS7 CFP APMAP SECTM1 EOMES AP3M1 OGFRL1 PTGDR TAL1 PXK ARPC5L NKG7 CSGALNACT2 CSF3R LAP3 OSBPL7 LRP10 FADS3 SLC39A4 ITGAL DHRS7 IVNS1ABP PTPN22 KCNAB2 TRMU MIX23 TNFSF13B ASAH1 HSPB1 MAFB CCNY CEP78 TTF1 SEMA4B CYP1B1 DMTN IRF5 TCF7 CUX1 RDH11 HIPK3 QRSL1 CCDC50 EMILIN2 SLC8A1 MAPK1 ALOX5 TUBB1 HOXA10 DNAJC1 PRKACA BEX1 VPS37B DOCK2 KDM1B DPYD CHD7 APOBR LILRA5 MBP CTSD MAP3K7CL PRR7 MARCHF6 HEMGN GLMN GSTZ1 MTPN PANK2 CASP2 USP3 TMEM219 TFDP1 RAB11A BATF TMED7 XPNPEP1 HSPA4 GOLGA2 RGS10 BCL11B CD3G CMTM6 FES PF4V1 SYTL1 TTC38 LRRC25 ATG4C LAPTM5 SIRPG NGLY1 NME4
